Paper: PMC5500892
Source: Rummagene, which extracts columns of genes from supplementary tables. Genes are given as human symbols even where the study used another organism, and not in the table's order.

Column: ncomms15910-s2.xlsx-Fig1A_Heatmap-Supplementary_Data_1
Caption: Supplementary Data 1
Genes (21): ABHD6, CNIH2, CNIH3, CPT1C, GRIA1, GRIA2, GRIA3, GRIA4, GSG1L, NRN1, OLFM1, OLFM2, OLFM3, PORCN, PRRT1, PRRT2, RAP2B, RPS4X, SACM1L, VWC2, VWC2L
